Paper: PMC6336535
Source: Rummagene, which extracts columns of genes from supplementary tables. Genes are given as human symbols even where the study used another organism, and not in the table's order.

Column: v1.xml-Table_1-Nearest_Gene
Genes (9): PXDNL, KY, CNTN6, CEP63, CSMD1, NALF1, SH3RF3, RAP1GAP, FBN3
